Paper: PMC3261376
Source: Rummagene, which extracts columns of genes from supplementary tables. Genes are given as human symbols even where the study used another organism, and not in the table's order.

Column: 1471-2164-12-637.nxml--GENE
Caption: Pbx-Hox motifs in their CNEs have roles in hindbrain or pharyngeal arch patterning (Table **2**)  Frequency of KR motifs in CNEs at different gene lociZNF503TSHZ3IRX5IRX2TSHZ1PBX3HOXD9NR2F2NR2F1MEIS2ZFHX1BSALL3FOXP1MAFNKX6-1
Genes (15): FOXP1, HOXD9, IRX2, IRX5, MAF, MEIS2, NKX6-1, NR2F1, NR2F2, PBX3, SALL3, TSHZ1, TSHZ3, ZEB2, ZNF503
